Source: Rummagene, which extracts columns of genes from supplementary tables. Genes are given as human symbols even where the study used another organism, and not in the table's order.

Genes (20): CCL5 CCL4 RTP4 IFIT1 IFI44 GZMH GBP5 GZMK OASL CXCL9 IFIT3 GZMA CXCL10 LAG3 MX1 CCR5 NKG7 SLAMF7 XAF1 OAS1
Column: 41598_2025_96907_MOESM1_ESM.docx-2-Degree

Genes (20): MX1 NKG7 LAG3 CCL5 CXCL10 IFI44 IFIT3 GZMH IFIT1 GZMA OAS1 GBP5 CXCL9 XAF1 CCR5 GZMK TBX21 OASL SLAMF7 CCL4
Column: 41598_2025_96907_MOESM1_ESM.docx-2-Closeness

Genes (20): FCN1 CCR1 CXCL10 UBE2C XAF1 NKG7 GBP5 CXCL9 IFIT1 OAS1 MRC1 CCR5 GZMH IFIT3 MX1 GZMK GZMA CCL4 CCL5 FOS
Column: 41598_2025_96907_MOESM1_ESM.docx-2-Betweenness

Genes (15): MX1 CXCL9 CXCL10 GZMA CCR5 IFIT1 CCL4 GZMH CCL5 IFIT3 GZMK NKG7 OAS1 GBP5 XAF1
Column: 41598_2025_96907_MOESM1_ESM.docx-2-intersection; 41598_2025_96907_MOESM1_ESM.docx-3-AIDS-_SVM-RFE

Genes (10): GZMH CCR5 CCL5 XAF1 GZMA OAS1 CXCL10 CCL4 IFIT3 CXCL9
Column: 41598_2025_96907_MOESM1_ESM.docx-3-AIDS-LASSO

Genes (9): GZMH IFIT1 OAS1 XAF1 GZMA NKG7 CXCL9 CCL4 CCR5
Column: 41598_2025_96907_MOESM1_ESM.docx-3-AS-LASSO

Genes (9): CCL5 GZMH CXCL9 GZMA GBP5 NKG7 OAS1 IFIT3 CCR5
Column: 41598_2025_96907_MOESM1_ESM.docx-3-AIDS-RF

Genes (10): CCL5 NKG7 XAF1 OAS1 CCR5 IFIT3 CCL4 IFIT1 GBP5 MX1
Column: 41598_2025_96907_MOESM1_ESM.docx-3-AS-RF

Genes (13): NKG7 CCR5 GZMA CXCL9 GZMH XAF1 IFIT1 CCL5 GBP5 CXCL10 MX1 OAS1 CCL4
Column: 41598_2025_96907_MOESM1_ESM.docx-3-AS-_SVM-RFE

Paper: PMC11985999
